Paper: PMC6370916
Source: Rummagene, which extracts columns of genes from supplementary tables. Genes are given as human symbols even where the study used another organism, and not in the table's order.

Column: main.nxml--Gene
Caption: 2017, Walter et al., 2015. We found 40 rare variants in these 13 genes (**Table 1**)  Phenotypes of SEMA3A-G, PLXNA1-4, and NRP1-2 Variant CarriersNRP1; PLXNA3bNRP2PLXNA1PLXNA2PLXNA3PLXNA3; PLXNA3bPLXNA4SEMA3ASEMA3BSEMA3CSEMA3DSEMA3ESEMA3FSEMA3G
Genes (12): PLXNA2, SEMA3D, PLXNA4, PLXNA1, NRP2, SEMA3E, SEMA3F, SEMA3B, SEMA3A, SEMA3G, SEMA3C, PLXNA3

Column: mmc1.xlsx-Sheet1-Unnamed_2
Caption: enriched in severely obese cases compared to controls (OR = 1.40, p-adjusted = 0.02; **Tables S1**)  Table S1. Very Rare (MAF < 0.025%) Predicted Functional Variants Identified in the Gene-Set Enrichment Analysis of SCOOP (Severe Obesity) Cases vs. Controls from the INTERVAL Cohort, Related to Table 1Annotation was performed using ANNOVAR with hg19 databases 'gnomadAD exome collection' (date 20170311), ExAC0.3 (date 20151129), avsnp147 (date 20160607) and ensGene (date 20151212), and the gnomAD browser (http://gnomad.broadinstitute.org/). gnomAD_exome_NFE (%) reports 100% x MAF (minor allele frequency) in Non-Finnish European (NFE) gnomAD exomes; "0%" indicates a variant detected in gnomAD exomes with MAF=0 in the NFE sample; “.” indicates variant not found in gnomAD exomes. Abbreviations: NA – not applicable; rsID – reference SNP cluster identifier. None of the SEMA3B transcripts in Genome reference consortium build 37 (GRCh37) are listed as producing proteins. Therefore, the gene-set enrichment analysis was performed on all genes, except for SEMA3B
Genes (12): SEMA3E, SEMA3F, SEMA3D, PLXNA2, PLXNA4, PLXNA1, NRP1, SEMA3A, SEMA3C, NRP2, SEMA3G, PLXNA3
